Paper: PMC6686200
Gene lists read by software from the paper's tables and supplementary files (Rummagene). Names were converted to human gene symbols, whatever the organism studied; row order is not kept.

Column: nihms-1043936.nxml--Gene
Caption: EPIC array. Percent methylation difference (Δβ) values for select gene-associated CpGs are presented in **Table II**  Comparison of percent methylation changes (Δβ) between EPIC array and tNGBS platforms at gene-specific CpGsNR4A1CLIP4RUNX2A2MPDE4DZFHX3
Genes (6): PDE4D CLIP4 RUNX2 ZFHX3 NR4A1 A2M
